Gene lists read by software from the paper's tables and supplementary files (Rummagene). Names were converted to human gene symbols, whatever the organism studied; row order is not kept.

Genes (15): BAX, FOXA2, GAPDH, GATA3, KRT18, KRT8, MDM2, NANOG, POU5F1, SOX17, SOX2, TBXT, TCEAL1, TFAP2C, WDR36
Column: DataSheet1.docx-1-Gene_name
Caption: Click here for additional data file

Paper: PMC9353684
